Paper: PMC11283671
Gene lists read by software from the paper's tables and supplementary files (Rummagene). Names were converted to human gene symbols, whatever the organism studied; row order is not kept.

Column: sj-xlsx-3-imr-10.1177_03000605241258171.xlsx-Table_S5-Unnamed_1
Genes (43): EXT2, DDB2, TP53, APC, DICER1, TSC1, NSD1, BRCA2, BRCA1, SMARCA4, FGFR3, CXCR4, KIT, CDKN1A, SETBP1, EGFR, POLD1, POLE, PDGFRA, ERCC3, CBL, PRF1, RUNX1, TSC2, CHEK2, CDKN1B, FANCA, PIK3CA, RET, NF1, MYH9, ATM, IDH2, FHIT, AXIN2, IDH1, RB1, FANCD2, BRAF, JAK2, CREBBP, EP300, WRN

Column: sj-xlsx-3-imr-10.1177_03000605241258171.xlsx-Table_S6-Table_S6_Differential_expression_analysis_of_targeted_pathogenic_genes_susceptibility_genes_and_high_frequency_mutated_genes_in_ES
Genes (464): ARHGEF10L, ERCC2, LMO2, TGFBR2, ROBO2, UTP14A, BAZ1B, INO80, ZFP36L1, NFE2L2, IDH1, SMO, PTPN11, CDKN2A, ENPEP, FOXO1, USP44, STIL, ALK, RPL22, GTF2I, SRCAP, ATXN3, PTPN13, BCL9, MUC6, DST, ARAF, ETV6, INPP4A, ATM, NTRK3, SFPQ, FAM135B, WNK2, CHD3, HSPA8, RB1, SMARCA1, LRRK2, ANKRD12, TPR, ARHGAP26, RUNX1, NF1, BAP1, POTEF, ABL1, KLF5, MYO5A, KANSL1, CHEK2, ITGA6, EPB41L3, PPM1D, CNBD1, PRRC2A, SDHA, CAMTA1, CDH1, PMS2, ZBTB16, FGD5, MAP1A, SLC3A2, RBMX, LATS1, KDM6A, PAX5, CNOT1, PRDM1, SPTA1, CLTCL1, PIK3CG, MED12, CACNA1A, CUL1, BRAF, ATRX, BCL2L12, PABPC4, ADCY1, NEFH, RET, A1CF, PSMD11, WDR45, SIN3A, ZMYM4, HERC1, NUP214, TFAP4, PPP6C, TRIO, SP140, SFRP4, TLR4, PDGFRB, DCP1B, ZMYM3, MYC, DOCK4, DROSHA, WAS, MUC4, DCC, IKZF1, MYH9, APC, EPHA2, XPO1, NOTCH2, IRAK1, USP6, BCLAF1, AFF4, KMT2D, MUC16, AMPH, NCOR1, CSDE1, GATA2, POU2F2, PIP5K1A, DNMT3A, TAF1, DOT1L, AXIN2, PALB2, HUWE1, ERBB3, GABRA6, RARA, MTOR, HRAS, ESR1, TSHZ3, COL1A1, NLRP3, TGIF1, FOXQ1, TNC, PTPRC, MYCN, TSHR, SPOP, CFH, SUSD2, RECQL4, CD79A, ZNF91, KIFC3, NEK8, CUL3, FCGR2B, CASP3, NSD2, MKI67, RGPD3, DMD, BCL2L11, GPHN, PTPN14, MSH3, TJP2, CDK12, TRAF7, EPHB6, AR, MGA, ZNF750, BMPR1A, KRAS, ZFP36L2, NEB, SETX, CHD2, LARP4B, CR1, DDX10, NIPBL, EPHA7, EIF1AX, DEK, CTNND2, KALRN, HSPG2, ZBTB7B, PARP4, TRRAP, AFF3, RAC1, CDKN1A, CREBBP, TCF7L2, SEC23B, ATR, RANBP3, MEGF6, RGS7, EP300, CSF1R, RNF213, NFKBIA, TCF4, USP9X, EPS15, ZXDB, KAT6B, KDM5A, HERC2, GIGYF2, EBF1, MSH6, NRK, ROS1, LEPR, GDI1, TET2, WRN, CNOT3, CREB3L1, SETD1B, ZNF721, AKAP9, CREB3L3, H2BC5, SOS1, MACC1, ASXL2, ARID1A, PCDH17, GNAQ, BCOR, SUFU, EWSR1, IKZF3, PABPC1, TP63, PTCH1, AARS2, POLE, AHDC1, XPA, PAX3, FBN2, MAP1B, KIF1A, BCL9L, LUM, RNF111, EPHA3, UBE2A, TRIM49C, BLTP3B, PRKACA, MN1, PREX2, EGFR, MAPK8IP1, ZNF208, PML, FAT4, CSMD3, ICE1, CDH10, CACNA1D, LRIG3, SMARCA4, BCORL1, CCND2, RPSA2, SYNE1, KNL1, KAT6A, KDR, AK9, IK, FOXA2, SMCHD1, PTPRK, NCOA1, THRAP3, TFE3, PRX, MATK, SKI, ERBB4, MAP2K4, MPL, PRKAR1A, FN1, CARD11, DICER1, NCOA3, HSP90AB1, MLLT10, LPAR4, STAG1, ACSL3, DDR2, ZNF521, MYO1D, RNF6, FAT3, FLT4, ARID1B, FCRL4, FLNA, SVIL, DIDO1, TTK, ACTB, HGF, BIRC6, ZFHX3, EIF4A2, SDHB, GNAS, NUTM1, BIRC3, MYCBP2, NT5C2, H3C2, NOTCH1, ABL2, NAV1, USP8, ARID5B, PPP3CA, ARHGAP35, SFMBT2, AMER1, PLEC, RBM10, PMS1, FLT3, CTNNA2, JMJD1C, GRM3, DCSTAMP, DIS3, MDN1, TENT5D, BRCA1, ARID2, TP53, BLM, PPP2R1A, LPP, RGL3, DAZAP1, ACVR1B, BRD4, PLCB4, DAB2IP, RPGR, PLXNB2, MUTYH, LTB, GRIN3A, COBLL1, CUX1, TNFRSF14, ZNF451, KMT2C, AFF1, TAL1, VAV1, SMAD4, CHD7, MYH11, LATS2, SH2B3, ZEB1, TOM1, MLH1, TENT5C, RANBP2, FAS, PRDM16, GRIN2A, ERCC4, SDC4, KMT2A, PAK2, CIITA, KIT, PGR, ANKRD11, SLC34A2, AKT2, ZNF132, LYN, FAT2, INTS1, PTEN, FAM186A, AHNAK, NCOR2, AHNAK2, COL5A1, LTBP1, NIN, ETV5, KDM3B, ABCB1, CDH17, MAP2, IL7R, LDB1, IRF4, ATF7IP, FGFR2, CHD8, NRG1, PDE4DIP, APOB, STAT5B, BRIP1, STIP1, VEZF1, GLI1, FAT1, UBR5, ADORA2A, PEG3, MECOM, CASZ1, FGFR4, TPM1, CHD4, TET1, RNF43, AFDN, TOP2A, NSD1, CRNKL1, PTPRD, RXRA, ING1, DOCK2, NAV3, ABI1, HNF1A, ZEB2, SPEG, PRDM2, DIS3L2, AJUBA, LRP1B, COL18A1, CASP8, BRCA2, NFATC2, KMT2B, PDS5B, ANKRD6, PIK3CA, STAG2, ASXL1, PCM1, INPPL1, KEL
